Source: Rummagene, which extracts columns of genes from supplementary tables. Genes are given as human symbols even where the study used another organism, and not in the table's order.

Genes (18): ALPL ANGPT1 BGLAP BST2 EGFR FGFR2 IFNGR1 IL10 IL17RA NT5E PTGES2 PTPRC RUNX2 S100A9 SOX9 SPP1 THY1 VEGFC
Column: 41598_2019_Article_53927.nxml--Functions
Caption: and U was conducted. The live cells were marked as Calceinpositive Aquanegative cells, then CD27**1**  TaqMan markers used in the study and gene expression differences between groupsFoldSurface cell markersPTPRCNT5ETHY1Growth Factor ReceptorsFGFR2EGFRTGF-βR1Angiogenesis relatedVEGFCANGPT1Chondrogenic and Adipogenic DifferentiationLepRSOX9Osteogenic DifferentiationRUNX2ALPLBGLAPSPP1Cytokine receptorsTNFRS1AIL-17RAIFNGR1Immunosuppressive FactorsIL-10PTGES2TGF-β1Immune-related FactorsS100A9BST2Housekeeping gene

Genes (25): ALPL BGLAP BST2 FABP4 FGFR1 FGFR2 IDO1 IL10 IL17RA LEPR NGFR NT5E PTGES2 PTPRC RUNX2 S100A8 S100A9 SPARC SPP1 TGFB1 TGFBR3 THY1 TNFRSF1A VEGFA VEGFC
Column: 41598_2019_53927_MOESM1_ESM.xlsx-Figure_1-Unnamed_1
Caption: Dataset 1

Paper: PMC6874596
